Paper: PMC12623845
Source: Rummagene, which extracts columns of genes from supplementary tables. Genes are given as human symbols even where the study used another organism, and not in the table's order.

Column: BRB3-15-e71087.nxml-TABLE_1-Gene
Genes (5): ABCA7 GCLC GFPT1 GGH ITGA7
